Source: Rummagene, which extracts columns of genes from supplementary tables. Genes are given as human symbols even where the study used another organism, and not in the table's order.

Genes (5): CCL4, CD68, GFAP, TLR2, TREM2
Column: 12929_2024_1072_MOESM1_ESM.docx-0-Name

Paper: PMC11375990
